Paper: PMC10092762
Gene lists read by software from the paper's tables and supplementary files (Rummagene). Names were converted to human gene symbols, whatever the organism studied; row order is not kept.

Column: ijbsv19p1664s1.xlsx-Table_S2-Unnamed_1
Caption: Supplementary tables  Click here for additional data file
Genes (179): WASHC4, SLC75A1, NHP2, DENND6A, RAB35, LSM12, TIPE1, COG8, MAPK1IP1L, MSTO1, UQCRH, ITGB5, GATD1, TAF4, ATF6B, NT5C3A, MICU1, MRPS30, WASHC3, PGAP1, FKBP2, SRSF2, PELO, GTPBP1, PDCD6IP, WDR6, UBE2Z, LRRC8D, LPCAT4, GTF2H3, UNC45A, SLC12A9, TRAF2, ELAVL1, ACYP1, CASP8, SH3RF1, TOMM70, DESI1, RPL9, SENP8, PLSCR3, CAPN15, ZC3H7B, RPS15A, RPP40, LRMDA, MT-ND1, FDX2, SSB, RAB29, DCTN5, ALDH1A1, NT5C, UBA2, PF4V1, CTNNA2, UNC119, MRPS28, GEMIN7, MZT1, WDR4, CCT6A, TRMT5, MYG1, GSDMD, PSMD14, MGLL, EIF4G2, PARN, CPNE1, SNUPN, EXOC6B, TNFAIP8, CPSF1, HSPA2, SAMD4B, SEC61G, MTMR14, MTAP, ARHGDIA, SAE1, BAIAP2, RAB11B, CCNY, GLRX5, MAPK7, DCTN3, COG3, PRCP, LSM5, SYMPK, MATR3, KIAA0319L, PNN, ISOC1, DOK1, WIPI2, WDR89, TIPRL, NFU1, EIF3H, ARK2N, SMAP2, SMU1, ACOT7, C19orf25, GNPDA1, HSPBP1, OCRL, ACSL1, ILKAP, ECH1, MPST, UFM1, SNRNP200, IGFBP7, CWC22, ITM2B, INF2, CAPN5, NKTR, AATF, FMR1, RCOR1, BCL7C, ZSWIM8, HERPUD2, DNPEP, CCNYL1, QSOX2, DHRS7, TIGAR, SSU72, EIF1B, ATPAF2, POLR2H, HS1BP3, KRT72, EXD2, HSF1, NTAN1, HEATR5A, KYAT3, MRPL1, STX10, GTF2E2, MVD, HNRNPUL2, KDSR, PSMC3, BAD, CHMP5, MTURN, SLC27A3, MANSC1, ATP2B1, ADSL, TBC1D15, SURF4, NUCKS1, SYF2, THUMPD3, DUSP3, PPP1R11, USP39, CDK2, MMRN2, PLCG2, CPT2, LAMP2, RBM42, ERCC4, UBXN1, HSPA14, AP3M1, HIGD2A, CTCF, NUDT18

Column: ijbsv19p1664s1.xlsx-Table_S3-Unnamed_1
Caption: Supplementary tables  Click here for additional data file
Genes (152): STX10, GTF2E2, HSPA2, DBT, GEMIN7, AP3B1, CFL1, DTD1, DENND6A, EIF1B, PLCB3, SKIC8, CACNA2D1, RPE, WDR26, CCDC167, DPYSL3, MZT1, MANSC1, ILF2, DSTN, PPP1R11, ZSWIM8, PWP1, UBP1, GIT2, NANS, BCAS2, ISOC1, CPNE1, UNC45A, TNFAIP8, SLC27A3, SURF4, FHIP2A, GTPBP1, DNM1L, WDFY3, SAE1, TCAF2, GNPDA1, MIER1, WASF2, KLHL5, TIPE1, EXOC6B, COMT, MRPS34, MAPK1IP1L, WASHC3, EIF3H, HTRA2, WDR45B, MTURN, LEO1, MYL9, HSD17B12, UBE2D2, KRT72, CETN2, EDC3, VAMP7, RAD23A, PSMD14, RAB35, DNAJC11, NPM1, LSM12, RPL9, MRPS30, CHCHD5, SLC75A1, SYMPK, HDHD2, PHF14, ARL3, SNUPN, WDR89, SMU1, HIGD2A, DESI1, GRAP, RPP40, BCL7C, ACYP1, PSMA2, UBXN1, USP39, FNTA, KIAA0319L, PELO, GID8, ARMC1, POLR2C, ERGIC1, ACOT13, CARM1, LAMP2, TRAPPC6B, COG8, ECH1, MED4, TRRAP, UBA6, RPS15A, PLCG2, NUDT18, CTSC, RFLNB, TRIM5, DCTN3, SSB, CLNS1A, VPS53, FMR1, POLR2H, CCNY, ADAR, NDUFAF3, ADSL, RECQL, MGLL, CTSL, CAPN5, LUC7L3, VPS4A, HNRNPUL2, CPT2, SCCPDH, DHRS7, HNRNPAB, PKIG, FKBP2, WDR4, MPV17, ABHD14B, RTRAF, RAB5B, TXN2, SEC23IP, NTAN1, ARF3, SSU72, GNB4, ZC3H7B, ACOT7, GTF2H3, THUMPD3, ARHGDIA, CPSF1, TAGLN2, TOMM70

Column: ijbsv19p1664s1.xlsx-Table_S4-Unnamed_1
Caption: Supplementary tables  Click here for additional data file
Genes (2474): NUMA1, SF3A1, TRAP1, SUGP1, ORMDL3, LRSAM1, MYOF, TMA7, ACVRL1, MED18, ARL10, HSD17B12, RPN2, MRPS25, LPCAT1, TXN2, LHPP, SPATA20, TUBG1, RRAS2, ERCC2, SLC35B2, TRIP13, MRPL45, ARPC1A, ASMTL, LSM8, ATP2B4, NELFCD, CTPS2, NOLC1, STX4, NDUFB4, ACOT1, FTH1, PWP1, BET1, TECR, ATP2B1, TPR, TEX10, MINK1, NENF, DIAPH2, HSP90AA1, PPP1R16B, IPO9, SLC25A22, LDHA, CSDE1, TXLNA, HADHA, MRPL16, XIAP, BAIAP2, PSMB1, GLO1, MAP4, SPAG7, UBL4A, THBS4, WRNIP1, EHMT1, NDE1, ARL3, PUM1, TWF2, TBC1D5, PARVA, UACA, PECAM1, SF3B3, SLC25A4, OAT, CSTB, CDC42SE2, ENOSF1, FAIM, ICAM2, DCK, BROX, RPLP2, AKT3, SLC25A3, RNF114, FOXK1, PFKP, ERCC4, SERPINB2, NUDT16, OGN, AATF, DDX56, GCDH, AAAS, RALGAPB, GNPDA1, SNX3, NSA2, BLVRB, NADK2, NDUFA9, CCDC43, AP1B1, GLRX3, RAD23A, ACAD8, PANK2, G3BP2, WDR6, FNTB, RPL31, DCTN3, HSPA1L, MECR, SURF1, PDIA3, MCM6, PI4KA, PRKG1, FKBP14, PRPSAP2, VAMP5, COMMD2, SUMO3, SHANK3, EIF1, PPP1R7, TPM1, RNPS1, VAPB, TDRKH, THOC6, UFD1, LBR, RABGGTB, SPG21, MBD3, HSPA5, COX7C, DNMT1, SPECC1L, VWA8, NT5DC2, LSM14A, TIMMDC1, FAM9A, INPP1, MRPL15, DDX49, C4BPA, AHNAK2, LMF2, MTPN, TMED9, NOC4L, ARFGAP2, ANO10, LAMTOR1, P4HA1, FRYL, ATP6V1H, EIF5B, FUCA1, RPA3, GYPC, MATR3, PLEC, VPS11, RPL10, FAF1, DLAT, HSDL2, SFXN4, CMTM6, TSFM, ITPR3, ATP6V1B2, AGFG1, IFI16, BCAP29, USP5, BOLA3, HNRNPH1, SLC25A12, LRRC1, FN3KRP, WBP11, TFAM, ATP8B1, VAT1, ASPSCR1, PIH1D1, FLRT2, SNCG, RPA2, MRPL12, DPH5, PSMC2, PDHB, VPS36, NBEAL2, COIL, SPATS2L, GALK2, CCT2, TMED7, TMOD2, CSNK2A1, CUL1, LRPAP1, AKAP12, RDH13, TCEA1, PPA2, HNRNPA3, NDUFS2, PMPCB, TNPO3, GPAT3, ANKRD17, HADH, EIF5, AHSG, LARS2, ADAM17, SNX17, UGP2, PABPN1, C1orf50, TMEM165, RSL1D1, TRPM5, AP5Z1, PNKD, GSPT1, DYNLRB1, PYM1, PUDP, HAT1, APOH, ACSF2, PRMT1, APOA1, TBCEL, PRKAR2B, CTTN, ADSS2, DDX17, IK, SCO1, CFAP20, ARMC10, HNRNPU, C2CD2, POLR3F, CAD, ARL8B, AMDHD2, CCT5, PCK2, HK1, PPP2CB, RPN1, ATP5PB, PMF1, MAP1B, NES, RAB43, SLC12A9, IGFBP4, FRMD6, DDX24, LPCAT4, CFB, PPARD, ATL2, SRP72, FBLN1, HSPB1, PPOX, SDHA, GAA, BACC1, OPA1, ERGIC3, FARSB, EIF4B, GEMIN5, TRIO, FASN, TRIM16, MTHFD1, WDR45B, PRCP, TCAF2, NTPCR, AGPS, GTPBP1, NAP1L5, ITGA5, MACROH2A1, LAMC1, PIK3C2B, RANBP9, CAPRIN1, BSG, ACP1, HARS2, GABPB1, SHMT2, TPT1, CLIC1, SLC9A1, SUOX, RIT1, EIPR1, INTS1, MYL9, SCCPDH, STRAP, AASS, RETSAT, NR2F2, SUCLG2, LRRC57, KRT1, ATG4B, MAGT1, FERMT3, HIGD2A, CMAS, HECTD1, SLFN5, ALDH16A1, RAB11A, MLKL, MOSPD2, LAMTOR2, CLEC14A, TIMM21, RPS24, TPM4, BRD4, BLVRA, EIF4A1, TAF15, RTN4, RBMS2, PPP2R1B, NARS2, VIRMA, IL6ST, MRPS5, LRBA, CTBP1, AHCYL2, TBL1XR1, P3H1, PLPP3, NANS, SF3B5, MAP2K6, NACC1, BRD9, CRTAP, ANXA11, FARP1, RPL13, RBFOX2, RIDA, OCRL, PELP1, ANXA1, NOP58, EIF4A3, B2M, NOMO1, TSG101, SOD2, FDXR, RPS4X, NUP153, APOOL, GAR1, BCLAF1, SYNRG, WASHC3, HSPA8, DYNLL2, SDCCAG8, MYADM, RPL10A, ACO2, PLAUR, TPD52L2, VPS28, TRA2B, SASH1, TSSC4, CASK, MZT1, C2CD5, EXOSC6, NDUFB6, GTF2I, KYAT3, MRPL46, RABGAP1L, HABP4, RPS15A, RBM26, MACROD1, HSD17B10, LARP4B, RPS13, PXN, ITPR2, TSR1, VRK2, LAMP2, NUDCD2, GIMAP1, SETD3, RECQL, C3, CPSF7, HIGD1A, ACTL6A, MTA1, PDHX, ALG2, CSRP1, HUWE1, ARHGEF12, ATPAF2, VWF, EGFL7, ERP29, POU2F1, TCP1, NAT1, EFHD2, MRTFA, HYI, NEDD1, GGH, GTF2H4, GOLGA3, LUC7L3, NLRX1, SLC35A4, FAP, PTRH2, TRIM3, PPCS, EPRS1, MICALL2, DHX15, CHMP4A, SARS2, SPTAN1, MMRN2, CFL1, MCM7, TTYH3, ERP44, MBOAT7, ADA, FKBP3, COMMD9, DDX3X, YWHAB, PRDX2, TBC1D15, ARMCX3, EIF2S3, SPTBN1, DECR1, CD93, RBM14, PYCR1, MICAL2, ABI2, PMVK, TRAFD1, DPM3, RABGGTA, CRELD2, FMR1, SKIC2, DYNLT1, YTHDF3, EEF1A1, COL18A1, SLC25A1, NME2, GDAP2, RPSA, PDE6C, ABHD16A, DAP3, GPN2, UBA6, RPGRIP1, SF3B6, BTF3L4, DOCK6, GGA1, KRR1, ERMP1, PPIL3, BOP1, TRIM56, DGLUCY, TKFC, UNC119B, ARK2N, HIBCH, PGLS, AP4B1, JUN, PALS2, PRDX5, MYO1C, PNISR, ABLIM3, DCTD, SUGT1, RCC1L, A2M, LAMB2, MCMBP, RCN2, RAB8B, HSD17B4, WTAP, SLC16A1, SRP68, RWDD4, NAF1, SH3BGRL3, PCNP, TUBA1A, MTMR1, DNASE1L1, ACAD9, RNASEH2C, EIF1B, RPL7A, CNN3, CIAPIN1, NDUFS8, UAP1, RBBP6, EMC4, PKN2, ERAP1, TSPYL1, P3H4, CAP1, DDX6, NUP37, TIA1, ARFGAP1, CCDC51, SH2D3C, ARL2, APOA2, SF3A2, BCAM, CNTNAP1, AMPD2, SIRT5, VDAC3, COTL1, RAMP2, ME2, PRPSAP1, RPL7, DLD, VPS25, HYOU1, SFXN1, FRY, NOSIP, SERF2, CTSA, AP1S1, RNF181, NDUFB11, FOXO1, CSNK2B, PICALM, MAP2, RTRAF, IRF7, VMA22, FHL2, BNIP1, YES1, EIF3A, CDH24, EFTUD2, NUDT5, SMTN, CLU, SH3GLB2, NDUFAB1, PRORP, RBMX, MTX1, TUBB6, EXOSC5, SRSF10, ALDH6A1, IDH3A, ATP1A1, CPNE1, HIP1, GPALPP1, APOB, TAP1, PSMA2, PIK3C2A, IKBKG, MAPK7, STK3, PLXNA2, NRBP1, CTBP2, MVB12A, PHLDB2, CBX3, BRD3, HDGFL3, MANF, BCKDK, UQCR10, TMEM263, PIK3R4, CIAO1, GORASP1, CPNE3, SRA1, SSB, TBCE, DEK, APOO, PPAN, ASPM, ZDHHC13, CBX5, H3C15, RPS8, TXNRD1, HKDC1, POP1, SNAP29, ZNF428, HES1, FTSJ3, ADGRL4, EXOSC7, CYB5B, PHLDB1, YIPF3, XRCC1, MYH14, GID8, CTSD, DHCR24, FNBP1, NAT14, LSS, TCIRG1, NME3, CD2AP, EXOSC9, TRAPPC2L, COL4A2, MRPS18B, SDSL, BTF3, TP53I3, NUP88, UBR5, MTDH, DDX39A, IL33R, LGALS3, CNRIP1, SRP54, NDUFB7, NBN, MYH11, HSDL1, NDUFAF2, RTN3, METAP1, GSK3B, PHB2, HMGCL, CEMIP2, VPS4B, ATL3, BICD2, LTF, UBE2K, CCNY, DPP7, ZPR1, PROCR, RPL9, SF3A3, MRPL1, CETN2, QNG1, ANXA4, ACTR2, RAN, TMT1A, UNC45A, PGAM5, NUP155, YLPM1, LMAN2, PIK3R1, NHLRC2, MRM3, PALLD, PSMB7, TSPAN18, AP2A2, CYB5R3, RPL23A, SMS, CEP41, MRPL53, COLGALT1, BZW2, PGM2L1, CEP170, FUBP3, GORASP2, TUFM, CLASP2, RPS17, TSPO, SSR3, KCTD10, HMGB3, CIRBP, MYL6B, GET3, FAM120A, KIAA1217, FASTKD4, PPIL2, FBXO7, VCP, UBXN1, PCCB, NNT, DNAJC10, OXSR1, COX5B, BLOC1S2, H1-5, TUBB3, CHP1, BCAR1, THOC3, ATAD3A, TUBA4A, UBTF, NUCKS1, OSBPL8, SCD5, ARVCF, THOP1, PITRM1, NUP160, FABP4, VPS26A, ARF4, PSMD2, DBNL, SEC23A, ATXN10, ACTBL2, LYPLAL1, ATAD3B, MRPL3, SUPT6H, RRP1, GTF2E2, QDPR, POTEJ, OCIAD2, ACTN4, ACTA1, POLR1D, DCTN2, FECH, FAM50A, BLMH, PTBP3, PLOD1, PLIN2, PPP4C, H1-0, LAMA4, RAD50, ABCE1, BMX, SAR1A, MRPL2, CARD8, UTP15, TAGLN2, PTGES2, PMM2, SAMM50, PA2G4, EIF2B1, USP9X, SFT2D2, FXR1, ABCG2, COL1A1, POLR2H, EHD3, MRPL39, APOE, RPL28, FASTKD2, MCCC1, BCAP31, PPP3R1, PGAP1, GALNT6, DNAJC11, CAAP1, LTA4H, RPL18, GTF2H3, MPI, TRMT10C, SERPINB8, GSTP1, CRYBG3, RDH11, VAMP2, MINPP1, LYPLA1, RFTN1, YWHAH, HCCS, NOVA2, RCOR1, LGALS9, RHOG, BZW1, GLS, HSPBP1, RPS3A, DNAJB4, CHMP6, ADAM10, GEMIN7, COMMD3, SUN2, ATP5PF, MCAT, FLNB, RETREG2, SMPD4, MX1, PSMB6, CDKN1A, MIMS2, ISOC2, PNPT1, GPNMB, USP39, MRPL28, SIPA1, SLC1A1, YKT6, VTI1A, NTAN1, TOP2B, HACL1, SCOC, EPB41L3, BCL2L13, CPPED1, RPL17, ALDH3A2, PHF6, ENOPH1, CAV2, HPCAL1, SELENBP1, USP22, CNIH4, DES, PGM2, RAB32, ECI1, TES, PPP3CC, PSMD8, CD99, RRM1, GNL3, SHTN1, RGN, MRPS35, PSME3IP1, CEP43, PSMD11, RPL3, PRKDC, ADPGK, PSMA6, POGZ, CHCHD5, SH3PXD2B, POLE3, VAMP7, ATG3, UBE2M, SUCLA2, FSTL1, ITPK1, KRT9, PPIA, SMG8, RAB3D, HNRNPA2B1, SON, ADH5, GPAT4, GNG12, MMUT, DSTN, LAMTOR5, RCC1, PC, TSLIG3A, IVD, PLCG2, CPSF1, CSE1L, PNP, ALYREF, ITM2B, PI4K2A, JAM3, MIA3, ABCC1, RPL11, SYNCRIP, RPP40, VBP1, WDR36, MED4, ENDOD1, ECSCR, DNAJA2, PLD1, KLHL4, SORBS3, PRAF2, SENP8, OGDH, DNAJB11, RAB3GAP1, ZSWIM8, MRPS17, NUDT18, BANP, NCKAP1, MYBBP1A, WFS1, UBE2I, EBNA1BP2, CSTF2, PITPNA, ESYT2, EPB41, TCERG1, FBXW11, PNN, SLC12A2, BLTP3A, POLD3, SNRNP27, PDHA1, DDX39B, GRB2, CD274, FES, TIE1, ISG15, ISG20, SLC27A1, LHFPL2, API5, PRDX3, EFL1, LACTB2, MMAB, GTF2A2, PLXND1, DYNLL1, HNRNPH2, NCOA7, SNRNP200, PTPA, ELOB, AK3, GMFG, KCMF1, TMED5, RAP1GDS1, HSPG2, MNAT1, SURF6, REEP5, HP1BP3, CISD1, CPNE2, ACLY, SPTBN2, CAPNS1, IPO11, HNRNPAB, KIFAP3, P4HB, ERI3, GTF2A1, MYO6, PIK3C3, OSGEP, ZC3H7B, DOCK4, DPCD, MRPL44, AGO2, RPAP3, SSBP1, HMGB2, ATP5ME, SART3, SNF8, UFL1, PCYT1A, NAXE, MTCH1, UBE2D2, LRWD1, ASRGL1, PEPD, HDLBP, TCEAL4, IFIT1, ILF2, PPAT, CAT, APRT, IMMT, TGFB1I1, RABIF, FARSA, SNAPIN, MRPL24, COX5A, TTC1, PRPF4, STIM1, CCDC93, SCARB2, MMRN1, S100A13, SLC12A7, TAP2, TOP1, SDAD1, AGL, LAMA5, GTPBP6, PPP1R21, RANBP3, CLIP1, FNTA, NAE1, LGALS1, SRPRB, PSMB4, STEAP3, ELOVL5, RPE, MYO1D, RP2, PDIA4, MYD88, LAMTOR4, TAB1, FUNDC2, FNDC3A, GOLT1B, PNPLA6, ZC3H11A, DDX42, HTT, XRCC5, HADHB, ACOT8, HYPK, NUB1, STK24, POLR2G, FAM241A, DNAJC9, RTCB, PSMA7, PRKCSH, MCM2, PSMA1, HSD17B14, NDUFC2, RRAS, PRXL2A, BKGD, COL5A2, GTF2H5, ADGRF5, KANK3, SVIL, YWHAG, TMED8, NOL11, KTI12, CPT1A, DPYSL5, PF4V1, NRCAM, MLYCD, BCAR3, F8A1, HSD17B11, COPS8, SRPX, ALDH1A1, TIMM13, PDCD11, SMC2, PLEKHA1, RIPK1, FKBP8, TOM1L2, RPTOR, MT-CO2, H1-3, CLCC1, CPSF4, RBM3, APOC3, ABCB6, TOMM20, PPP4R2, SCARF1, ADK, ZC3HAV1L, SAR1B, ASL, LZIC, AGRN, CUTA, URI1, FOCAD, STXBP2, CDCA2, TIMM44, NPTN, SFPQ, UBE2F, HSPH1, RAB27A, SMYD3, MGST2, MIA2, RIPK3, SHC1, RPL15, HIP1R, HNRNPUL2, MRPL47, ABCF3, SLC25A11, NME1, HMBS, ARHGAP25, PALS1, ASAP1, NRP2, HNRNPH3, DNAJC5, ASIC4, CSTF2T, CALD1, DDX19A, HSBP1, TNPO1, TOR1A, LAMP1, SP3, NLRC3, OXR1, APCS, GANAB, NSDHL, LETM1, POSTN, GIMAP4, COA3, MRPS6, RAB5A, TRIM25, ALS2, PGRMC1, MRPL18, VWA5A, DCHS1, STOM, CHD2, NOP16, ZMPSTE24, GSTO1, AGO3, AHCY, EXOSC10, KXD1, METTL26, POGLUT3, UAP1L1, TACC2, SFXN2, HEXA, ANXA7, UBAP2, ANAPC7, NBAS, KIF3A, SPCS2, H3-3A, MYL6, CASP8, TST, LGALS8, SEC61B, JUP, GADD45GIP1, NDUFB8, SNX12, IST1, MRE11, F2, TXN, TARDBP, USE1, TSLIG3B, CEP128, PFDN6, PKLR, COPS4, CUL2, UCK2, TMED4, AAR2, PEF1, SEPTIN8, FAM32A, SAP18, CASP6, LEO1, MRPL32, LSM12, SLC43A2, ACOX1, STMN1, OPTN, AUP1, UBE2L3, CYCS, YARS2, RHOT2, INTS13, SPARC, LONP1, SNRPG, ERAP2, MACF1, FAF2, CTNND1, CCS, TTN, MGLL, ALG1, ABCD3, EPHA2, NIP7, CCDC85B, ZNF185, RPS26, GIPC1, LIMCH1, ALDH18A1, TMEM109, CS, PFN1, MYH10, FBXO22, RIGI, XPO5, DESI1, RFLNB, GC, ATP5F1A, CYRIB, KTN1, CUL4B, ARHGEF5, NASP, FKBP7, AP2A1, MYOC, CAB39, ATP5F1D, DDX10, DDX54, SLC7A7, RXRB, GATAD2A, ATF6B, DKC1, PF4, SHFL, DUSP3, CRYL1, STING1, GIMAP5, ERH, ISYNA1, AP1S2, JPT2, EIF1AD, H2BC26, ACIN1, EIF3K, ABHD5, CCNL2, RAP2C, DHX30, RAB1B, ISOC1, CGNL1, EIF3F, ARMCX2, MCTS1, AP5S1, TPRKB, GLG1, CPNE6, PKIG, UGGT1, PEX11B, UTP4, GNB4, GNL1, CYB5R1, GTF2H1, CASP10, STRN, PSMG1, SPRYD7, AFAP1, ZCCHC3, NOC2L, SLC75A1, PELO, UBE4A, GBA1, ME3, PTDSS1, RSU1, IWS1, MCRIP1, GPN3, CHTOP, PTPN12, CAPN15, CFL2, DOK1, KPNA2, UBP1, ZFP36L2, SNRNP70, MIEN1, PFDN5, VPS37A, RAB13, KRT18, DNAJB1, RAPH1, ANPEP, TOP2A, SLC25A48, SH3GL1, PALM2AKAP2, SHMT1, RBM7, FLNC, GMPPA, MYCBP2, BMS1, SMAD1, TXNDC12, MRPL48, GOT2, STAT1, ELAC2, ARMC1, SEPTIN11, TAX1BP3, NOS3, FXN, SCAMP3, TBL3, MT1X, MEPCE, RAB8A, VAPA, ACSL1, MAPRE2, NRDC, TRABD, SEPHS1, SFXN3, MRPL37, RAB10, GTF2F1, DNAAF5, COMMD10, NDUFS4, DNAJA1, DPYSL3, TMSB4Y, NOP2, MCM4, TKT, GSDMD, HPX, PDHA2, PSAT1, MAGOHB, PSMG4, ATP11A, LTV1, BCL2L1, SEPHS2, WDR12, RAB21, ACSL3, WDR1, PAWR, COPZ2, ATP5MG, CALCRL, CD9, FKBP1A, PDPR, SNAP23, TRIR, PDCL, NIT2, AGK, TMEM205, KRT8, PRKCH, FILIP1L, HSPD1, ILF3, SYF2, S100A11, NNMT, SF3B4, KLHL5, TRAPPC11, MAP2K3, TANK, PES1, LRRC59, SLC25A6, ANKMY2, TOLLIP, SMC3, MDH1, SP100, TACO1, CYBC1, DNPH1, TXNL4A, ITGB5, SIRT2, TOMM34, LMO7, TMEM115, FAM114A1, NDUFS3, MIF, TMCC3, UCHL1, MCM3, CTSB, TIPE1, IPO8, GGT5, OSBPL3, SLC3A2, MYO10, SAE1, GCAT, PGD, ARHGDIA, SDF2L1, OAS3, MRPS11, TIGAR, ACAA1, CWC22, NOC3L, PDP1, SEC22A, FLNA, PFN2, COL5A1, EXOC6B, RPRD1A, AARS1, TXNL1, DDAH1, FRMD8, FBL, MPDZ, NDUFB9, ISCU, DNPEP, CDS2, TMED2, GLRX, CSTF3, ETFB, VPS45, TTC27, RPL4, MICU1, ARCN1, DR1, GIT2, MAPK3, MAPK1, GSS, RAP1B, IGF2BP3, MYCBP, CRKL, MRPL49, WAPL, LXN, SRRM2, PTBP1, PNPO, CLPTM1, GNAI2, PHPT1, DAB2, MMGT1, PDIA6, NDRG1, GAK, ACSS2, COX6C, EPHB4, PCYOX1, OGT, SMN1, SRSF1, FBLIM1, WIZ, PWP2, PSMC5, NDUFS6, IRF3, MOCS2, DARS2, MOV10, RIN3, SLC27A3, H6PD, PFKL, TOMM40, STRBP, TNFAIP8, RNF14, EHBP1L1, ENDOG, POLDIP2, DOCK9, TCF25, CUL4A, POLR1H, HBA1, PTPN1, PCCA, FSCN1, ROCK1, TEK, RAD23B, ALDH1A2, RPL8, MGST3, SERPINF1, EXOSC8, GPS1, BCL7C, EXD2, PRRC1, KRT72, DDX1, RPL12, HNRNPC, IER3IP1, DDX27, OSTC, HMGA1, SMC4, EEF1D, TOMM22, CTNNBL1, HP, MARCKS, PACS1, ECSIT, PLCB3, SART1, SNX27, PIN1, PMPCA, APIP, VPS4A, PRPS1L1, ERGIC2, POTEI, UNC119, NIPSNAP1, ARPP19, ARL6IP5, GNA11, TRAPPC6B, TAF4, DPP9, VPS29, MARS1, PDLIM7, CNN2, PDCL3, EIF2B4, SNRPD2, PODXL, OCIAD1, KRT10, AP3M1, PPWD1, PPME1, BRK1, SLIRP, XRN1, ANAPC1, DDB1, CTSL, PRPF38B, GSTT1, WDR89, SNUPN, RPS19, CCT6A, PTGR1, ITIH3, ACAT1, AGPAT5, SLC4A1AP, AP2B1, MFF, DDX5, HNRNPR, CCAR1, KHDRBS1, PSMD9, VPS53, PHACTR2, MTMR6, SLC25A13, CWC27, ABHD14B, PCNA, NDUFV1, PRKCA, TRMT112, MPST, XRCC6, VDAC2, LAMB1, SMAP2, RASAL3, TECPR1, HMGA2, OXA1L, RNF170, CASP7, SOAT1, PCBP1, MTREX, HNRNPDL, UTP20, CNOT2, CZIB, CFI, FLOT2, PPP2R2D, MYLK, MYO5A, GMFB, RALA, EXOSC4, SUMO2, ROCK2, ABCC4, LNPEP, CNBP, RPL7L1, TRIP11, VPS18, C19orf25, CYC1, NAT10, UFC1, RAVER1, CD59, NMI, PLP2, ATXN7L3B, PGM3, ACOT7, ETFDH, ECI2, ARMC6, SYNJ2, TAGLN, ITIH2, DAZAP1, TPMT, GLUD1, UBE2Z, IDH2, ESD, ZYX, ETHE1, ERLEC1, PPP1R11, SEC61A1, LACTB, PAK4, NHSL1, STK38, MRPL58, MEA1, PLXNB2, NACA, GPD2, NAA25, NUDT14, APOL3, H1-10, MRPS27, GRB10, NCK1, ARHGEF10, POLR2B, RABL3, EIF4H, CCDC88A, ARPC4, SURF4, KRT2, RPS9, ABI1, MAPRE1, FKBP2, PPP2R2A, RPLP0, PFDN1, ZC3H14, VEZT, SCAMP1, THYN1, BDH2, PARP12, IKBIP, CYB5R2, TRMT5, NEDD4, MRPS12, QRSL1, ACOX3, HGFAC, C8orf33, MRPL50, HPRT1, MRPS30, MED20, POTEF, GCSH, EMC8, GCN1, NCBP3, F5, MCCC2, CD44, DNTTIP2, AK1, TINAGL1, DIP2B, VPS37C, NFS1, IFT43, TWF1, KBTBD2, SLC25A20, HNRNPA0, CRIM1, RALY, CYB5A, SNW1, MAP2K1, ATP6V1F, MRPS28, RPS10, CEP162, LANCL1, YAP1, UQCRH, XRN2, MOCOS, RAB14, XAF1, TRIM22, BCAT2, FRG1, TXNDC9, DENND6A, NUP205, PSMB9, DYNLT3, LIX1L, RELA, STAM2, WASF2, CAPG, C1orf35, PABPC1, RPL6, NAA50, GNPDA2, EXOC4, CHURC1, NOP14, SKIC8, COMMD1, SLC27A4, GBP1, BIN3, MCL1, SFSWAP, SNRPC, GFPT2, ARPC2, AQR, FHOD1, ABAT, MRPL4, IDH3G, POLR2C, SNX8, SH3TC1, MPRIP, TTC38, RSPRY1, ERAL1, EBAG9, MYEF2, ANXA2, FCHO2, LRCH2, MRPS9, CNPY2, FAM168B, RBBP9, DCPH1, IDI1, RRP1B, HINT1, DHCR7, ATP5PD, WDR4, PRPF31, GCLM, RBM28, RPL38, PRPF6, PEX14, KIF20B, LDHB, HACD3, ABCD1, USP10, GRWD1, RALB, TANC1, CLPTM1L, ARAF, SULT1A1, COMT, ACAA2, MT-ND5, SNX2, EIF2B5, QARS1, DENND10, SDCBP, PSMD14, ESYT1, MRPL38, PRTFDC1, CTU2, PCLO, RBM22, ALB, RBPMS, DHRS7B, ATXN2L, CASP3, H1-4, CREB1, GFM1, IBA57, HDHD5, MCUR1, SYNE1, MESD, NAGLU, PSMD7, SMU1, PTGR3, ACTG1, EPB41L2, S100A6, IAH1, UTRN, DKK3, APOD, COG2, GSTK1, FKBP5, STUB1, RNF20, EMC3, CLNS1A, MRPL13, PSMB2, MRPS15, UBE2G1, NCBP1, NDUFB3, KPNA4, SYNPO, PSMA3, RPS3, TRIM4, PGRMC2, REL, FLT4, TFB2M, ADAR, DNAJA3, HDHD2, VPS33A, EIF3I, RPL5, DDX19B, LIN7C, VPS35, AACS, TARS1, HM13, BLOC1S6, NUDC, STT3A, ZC3H13, TMEM123, WASHC2C, GOLGA2, SLC25A5, RPF2, SP1, PREB, FDX2, SAP30BP, CWF19L1, ALKBH8, BOD1L1, CHMP3, TMEM126B, CYFIP1, ATP13A1, CLPB, SPTLC2, TMEM179B, ACOT13, APLP2, LMAN2L, COX4I1, SMC1A, ATAD1, ALDH4A1, ANXA5, AARS2, GSK3A, DPP3, SQOR, ALDH1B1, HNRNPK, RBM5, DNAJC7, PPP2R1A, CNPY3, APOL2, UFSP2, DHFR, COL4A1, RUSF1, BCS1L, NDUFA13, MED15, SNU13, SPC24, PIGT, CDC73, XXYLT1, RARS2, PABPC4, NDUFB10, NUP107, NFKB1, AP3D1, CAPZA2, IDH3B, SNRPE, ARPC5, CARS2, CLEC3B, ELAVL1, SEC24C, POP4, SH3GLB1, VPS33B, PRP4K, NOM1, HACL2, MIER1, HTRA2, TSR2, MAIP1, IMPACT, PDLIM4, PDAP1, PARP9, CCDC47, RMND5A, CNOT7, MRPS22, DDX60, DBI, RPL27, HSPA12B, G6PC3, SNCA, TM9SF1, GIPC2, PTPRF, BCAT1, DBN1, ACSF3, RAB11FIP5, BAG4, NDUFB5, TOMM6, TAMM41, EFNB1, CACNA2D1, PSMB3, ATP6V1E1, BASP1, STAM, ACTR1A, PTPRE, KPNA3, SCARB1, TFG, NOP10, TSN, DDX41, CLPX, ACBD6, ARFIP1, ATP6V1G1, CBX1, PLOD3, DCUN1D3, LRP10, DDB2, MT-CO3, CNP, DLGAP4, ALDH2, PKM, SMARCC2, ATP2A2, NOL9, TLN1, PRPF8, CLPP, AFG3L2, DYSF, MVD, PSME2, ITGAE, PPP1R8, NUCB2, MKNK1, SEC62, RCN1, AP3S1, FXR2, YARS1, PCBP2, PDLIM3, ACYP1, ASPH, BUD31, MYO18A, SEC61G, COPS5, HNRNPA1, TIMM50, SULT1B1, PSMA5, LPCAT2, BNIP3, RPP30, SSU72, RIN1, RNF214, ENY2, FGG, PPIC, NCSTN, CTCF, KLC1, DIAPH1, RPL27A, ACOT9, USP47, MBNL2, RFK, THOC7, CDC5L, CDC123, UPP1, MTHFD1L, KIF5B, TCOF1, PPDPF, KLC2, TGFBR2, ACTN1, NUCB1, SLC30A9, PGAM1, CAPN2, SS18, CD109, PPT1, COX20, TASOR, G3BP1, STX18, MOGS, GRAP, TEX264, COQ9, FERMT2, POLDIP3, DDAH2, ABHD12, CDK1, FHIP2A, NOTCH1, DNAJC13, GALNS, SENP3, MICALL1, SLK, PZP, TRPV2, STK10, KIF13A, NOP56, SBDS, STX10, PIP4K2B, CLTA, HBB, JAK1, MVP, RPL13A, KRAS, CHCHD3, PARP14, WDR48, MTCH2, NLN, TOMM70, NUDT21, ARID1A, LYAR, VIM, CALU, DUT, CRADD, GAPDHS, FKBP10, UBA2, DTD1, NAP1L4, SNX5, PPP4R3A, KDSR, TRIM28, RRP9, P4HA2, HDAC6, ELOVL1, ACACA, TCF4, ATP1B3, LIMS1, LRMDA, ATP6V1A, FNDC3B, LIMA1, C5orf22, EIF2AK2, ATP6AP2, YJU2, DUS3L, ZFPL1, SLC39A7, LRRC8A, ATP9A, CYBRD1, GMPS, MRPS7, VPS37B, CTSC, NFYB, PSMD4, CTIF, BIN1, HEXB, PRKACB, UBXN7, MBNL1, LSM7, GPHN, PRKAA1, IARS2, RNASEH2A, TRIM5, RRAGA, PCDH1, CCNYL1, UPF1, RRP12, PTRH1, CTNNB1, ATP5MF, THOC5, RICTOR, DDX51, MRPL27, ORAI3, MAN2B2, SDHB, GHITM, PHF14, MT-ND1, DPM1, U2SURP, NHP2, SRSF6, TPM2, TYMP, OTUD6B, RPS6, PPP1R2, PRKAR1A, KDM3B, IGFBP7, CTNNA1, H3C1, FTO, TRIOBP, PARP10, GNAQ, GRIN3A, EXOG, RILPL1, ALDOC, HNRNPM, HMGN5, PALM, FAM124B, ADIRF, SPTLC1, RPL26, CAMK2G, POP7, APAF1, HK2, RTF2, TUBGCP3, DBT, THUMPD3, TRIP12, MRPL43, NID1, MPHOSPH6, PSMC4, MARCHF2, PSMD6, RNF113A, LRRC8C, MSH2, PAFAH1B2, MAN2B1, CERS2, ALG5, PIGU, DHTKD1, UBQLN1, MYO7B, MRI1, ARF3, DHRS7, LPXN, PEBP1, BRIX1, IPO7, TNFRSF10B, NXN, ANXA6, QSOX2, POFUT1, PTCD3, AIFM1, IDE, INTS12, GIMAP7, EML4, UBE2Q1, TTLL12, CPD, ATIC, EZR, POLR2I, SHROOM2, ARHGAP30, LUZP1, TECPR2, PLIN3, PKIA, FKBP9, ATP6V0A1, MCU, APEH, SLU7, CMPK1, RIOK1, MLEC, UGDH, EHD4, CAPN5, ATP5MK, BABAM2, TLE5, LRPPRC, MAP7D3, XPNPEP3, DDX46, SYNGR2, CDC50A, NAGK, SNX6, ILK, COX7B, CYP51A1, EIF3H, ACSL5, HSPA2, DTX3L, SRP9, NUDCD3, PFDN2, CHAMP1, GMDS, MED11, AAMDC, COMMD4, NEDD8, HERC4, TYMS, EPHB2, PLG, TUBB, CHMP4B, MYDGF, ERGIC1, KCTD21, TRIP10, TIMCC, RPS15, PGM5, TUBGCP2, MAPKAPK2, UBE2G2, NDUFS1, SARNP, ELP1, POR, SERPINH1
